Source: Rummagene, which extracts columns of genes from supplementary tables. Genes are given as human symbols even where the study used another organism, and not in the table's order.

Genes (40): ZDHHC20, LSM11, CREB3L4, CELF1, ZDHHC5, HOXA11, TEX264, CTNND1, SMCP, FAM20B, SLC35B1, ASB18, SELENOH, CLP1, ATL2, ABL2, SLC67A2, DENND4B, FNBP4, GPR18, THG1L, SOAT1, TMX2, PPL, NUP160, TMEM182, CRTC2, OAS3, TOR3A, GATAD2B, STPG4, SAXO6, SEC14L5, ITGAE, XYLT1, MED19, TFAP2B, TICAM1, AGBL2, PARP16
Column: srep13025.nxml--Gene_Symbol
Caption: BMI susceptibility genes. These genes were significantly associated with BMI with P < 0.001 (**Table 1**)  The top 41 significant genes identified by gene-based analysis of BMI GWASTFAP2BASB18TOR3ASMCPFAM20BABL2SOAT1CRTC2FNBP4C11orf31ATL2CREB3L4C2orf61XYLT1AGBL2NUP160CUGBP1LSM11DENND4BOAS3PARP16MED19SLC35B1SEC14L5TICAM1MDM1GPR18OR8G2CLP1TXNDC14THG1LTEX264TMEM182MFSD9PPLGATAD2BITGAEZDHHC5CTNND1HOXA11ZDHHC20

Paper: PMC4533004
